Source: Rummagene, which extracts columns of genes from supplementary tables. Genes are given as human symbols even where the study used another organism, and not in the table's order.

Genes (459): ABCA1 ABCD2 ABCG1 ABI2 ACTR3 ACTR3B ADAM8 ADARB1 ADCY4 ADGRE1 ADGRG5 ADM ADORA1 AGPAT4 AKAP1 AKT3 ALKBH2 ANGPTL4 ANPEP APBB2 AREG ARFGAP3 ARHGAP19 ARHGAP24 ARNT2 ASB10 ASB11 ASNS ASS1 ATF5 ATG7 ATP1A3 ATP5F1E ATP5MC2 ATP5PO ATP6V0D1 ATP6V0D2 ATP6V0E2 ATP6V1D ATP6V1G1 B4GALT5 BAIAP2L2 BCAR3 BCL2 BCL2L1 BIK BIRC5 BNIP3 BOLA2 BST2 C1QA C1QB C2 C4B CACNA1A CALM3 CALR CAPNS1 CARD11 CASP4 CCK CCL3 CCL4 CCNB2 CD14 CD244 CD300LB CD300LF CD5L CD83 CDKN1A CDKN2B CDKN2C CDO1 CDT1 CEP55 CERS6 CFB CFDP1 CHAF1B CHMP4B CISH CITED4 CKS1B CLEC1A CLN5 COL9A2 COPZ2 COQ7 COTL1 COX17 COX5B COX6A1 CPT1A CREB3L2 CREM CSPG4 CTSA CTSD CTSH CTSL CTSS CXCL1 CXCL2 CYBA DAB2 DACT1 DAG1 DDHD1 DDOST DHX32 DKK2 DNAJC12 DNASE2 DPYS DYNLT3 E2F1 EEF1D EFEMP2 EFNA5 EGR1 ELOVL7 EPRS1 EPSTI1 ERCC6 ERO1A ETNK2 EYA4 F3 FABP5 FARS2 FARSB FDPS FGF1 FGF13 FKBP1A FLNA FLT1 FNDC4 FUCA1 FUCA2 FYN FZD7 GABARAP GABARAPL1 GALNS GALNT7 GBP4 GCA GCH1 GGH GHR GIMAP4 GNAS GNG12 GNS GPR137B GPR162 GPR4 GPX3 GPX4 GSTM5 H2AX HECTD2 HEXA HGF HIGD1A HINT1 HMGN3 HNRNPLL HSCB HSD17B12 HSPA2 HSPE1 HTR2B ID3 IDI1 IFITM2 IFNAR2 IGF2R IGFBP5 IGSF6 IGSF8 IL12B IL12RB2 IL18BP IL23A IL27RA INPP5A INSIG1 ITGA4 ITGA5 ITGB2 ITPKB JAG1 KCNJ12 KIF1A KIF1C KYNU LAMP1 LAP3 LDLR LDLRAD3 LGI2 LRFN4 LRP12 LYZL4 M6PR MAFF MAGED1 MAMDC2 MAN1C1 MAN2B1 MAN2B2 MANSC1 MAPKAPK2 MBP MCM5 MCOLN2 MCOLN3 MED11 MEOX1 MFGE8 MS4A7 MSMO1 MSR1 MSRB1 MTHFD2 MTPN MVP MYO10 MYO1D MYO5A NAALAD2 NAB2 NACA NBL1 NCAPG2 NCSTN NDUFA12 NDUFA13 NDUFA2 NDUFC1 NECTIN3 NEDD8 NEIL2 NEK2 NEK5 NELFE NENF NES NMB NOD2 NPNT OLA1 OSBPL8 OSTM1 OXCT1 PADI3 PARP14 PDCD1 PDE4B PDE8B PDYN PDZK1IP1 PEBP1 PELI2 PERP PGAM1 PGD PGK1 PHB2 PHLDA3 PHLDB1 PICK1 PKIB PLA2G7 PLEKHB2 PLK2 PLPP1 PLXNA2 PMM1 PMVK POGK POLE3 POSTN PPM1J PPP1CA PPP1R3C PPT1 PRDX2 PRICKLE1 PRKG1 PROCR PRR15 PSMB1 PSMB9 PSMD2 PTGER4 PTGFRN PTGS2 PTPRU PTRH1 PVR PYGL QPCT QPCTL RAB11FIP4 RAB11FIP5 RAB32 RACK1 RAI14 RAMP1 RASSF1 REPS2 RFTN2 RGS16 RHOC RPL12 RPL14 RPL22 RPL24 RPL27A RPL28 RPL29 RPL31 RPL35 RPL36AL RPL37 RPL4 RPL9 RPLP1 RPN2 RPS10 RPS12 RPS13 RPS2 RPS21 RPS25 RPS3 RPS3A RPS4X RPS6 RPS9 RPSA RRAD RRAGC RRAGD RRM2 RTP4 RUNX3 S100A13 SARDH SASH1 SCARB1 SCLY SDF4 SEC14L2 SELENOW SERPINE2 SGCB SH2B1 SH3BGRL3 SIGLEC1 SLAMF7 SLC14A2 SLC15A3 SLC16A3 SLC1A5 SLC25A13 SLC25A3 SLC27A1 SLC2A3 SLC30A1 SLC39A4 SLC41A2 SLC43A3 SLC45A3 SLC66A3 SLC7A1 SLC7A11 SLC7A2 SNAP29 SNRPD2 SNTB2 SNX3 SOCS6 SOD1 SOX7 SP100 SPCS1 SPG21 SQLE SRA1 SRP14 SSX2IP ST6GAL1 STAP1 STARD4 STAT2 STMN1 STT3B STX3 SURF1 SYNJ2 TACC3 TAMALIN TBC1D1 TBC1D4 TCAP TEX2 TGFB2 TIMELESS TIMM8B TIMM9 TIMP2 TIPE1 TLE5 TLN1 TLNRD1 TMED3 TMEM14C TMEM160 TMEM178A TMEM42 TMEM51 TNFAIP2 TNFSF8 TOMM7 TPCN2 TPP1 TRAPPC1 TRERF1 TRIB3 TRIM25 TRPC4 TRPM1 TRPS1 TRPV4 TSC22D1 TUBB UAP1 UBE2E2 UBE2L3 UHRF1 UPK1A USP12 USP30 VEGFA VIM VMP1 WIF1 WSB2 XYLT1 YIPF7 YWHAG ZC3HAV1 ZFAND2A ZMAT3
Column: 40478_2015_203_MOESM6_ESM.xlsx-Mouse_model_specific_genes-Gene

Paper: PMC4489356
